Source: Rummagene, which extracts columns of genes from supplementary tables. Genes are given as human symbols even where the study used another organism, and not in the table's order.

Genes (169): RHOB HLA-DRB5 ECI2 BHMT UROC1 SPINK1 GSTA1 FYN ADH1A ANXA10 HAAO SLC5A6 PLPP3 FCER1G ALDH8A1 BCHE HADHB SELENBP1 HSD17B13 HYAL1 UNC93A SLC29A1 GALNT5 SOD2 CCDC80 KCNN2 CYP4V2 RTN4 HGD COL3A1 C1QC MEGF6 RBP1 CFHR4 CDO1 FHL2 DNASE1L3 DDO HLA-DQA1 UGP2 NHLRC1 HMGCS2 SRD5A2 ETNPPL LECT2 ACSL1 CLK2 ZAR1 PALMD HRG HSD17B8 CD302 SUCNR1 ACY1 CSF1R PINK1 SLC25A20 DPP4 FAXDC2 CTSS TIMD4 FNDC5 CA14 VIL1 RTP3 FCN3 CD5L SCP2 MTTP CXCL14 ABCD3 FCGR2B SLC1A4 ATF6 ARL14 PLEK ZMYND12 IER3 GEMIN6 SH3BGRL3 ADH6 CLEC3B TMEM198 IL17F UBD GLIS1 EPHX1 GPR52 GPR6 MUC13 ABCG8 CRHBP CXCL10 PRRX1 HES1 CD74 C1orf54 TGFBI ITIH1 FBLN2 CGA CSRNP1 COLEC11 C1QB UGT2B4 IGFBP2 SPARC SLC2A2 RMDN2 HPGD HLA-DQB1 FETUB LTC4S SCN10A GSTA4 CXCL13 SLC22A7 IL22RA1 FAM151A C1QA IL1RN GADD45A FRZB AFM TNFSF10 SLC38A3 MUCL3 CYP21A2 TMEM163 HLA-DPB1 HLA-DPA1 ECM1 RGS16 TCHH EHHADH SUCLG1 GHR CPE ADH4 DIO1 ESR1 CYP4A11 CAMK2A HLA-DRA NAT8 PCDH12 SH3RF2 AADAC FMO3 STRADB ADRA2B AADAT TRAPPC3L CYP27A1 GSTA3 CERS2 MUC1 BPHL DMGDH CMBL TF PECR SH3BP5 GZMA CNBP EIF5A2 CFI NREP FCAMR
Column: 40001_2023_1457_MOESM2_ESM.xlsx-Table_S1-id
Caption: We selected GSE7**2**  Additional file 2: Table S2. DEGs in the database

Genes (25): NUP43 DDX17 UBE3C MIDN CLTC HSPA8 VAMP3 MAPK1 TBL1XR1 HSP90AB1 ZNFX1 NUP58 CD151 ACTB MSMO1 BACH1 CNOT6 HDGF LAPTM4A ABT1 UBC SHOC2 ACTG1 TAF5L ATP6V0E1
Column: 40001_2023_1457_MOESM7_ESM.docx-0-geneName
Caption: on the CLIP-seq data and clipExpNum (Additional file 6: Tables S6 and Additional file **7**)  Additional file 7: Table S7. miRNAs interact with circRNAs

Genes (5): SCP2 MUC1 TF SLC1A4 DPP4
Column: 40001_2023_1457_MOESM3_ESM.xlsx-TableS2-geneID
Caption: (2) CC: apical plasma membrane, endocytic vesicle, and apical part of the cell; and (**3**)  Additional file 3: Table S3. Go analysis results

Paper: PMC10729346
